Gene lists read by software from the paper's tables and supplementary files (Rummagene). Names were converted to human gene symbols, whatever the organism studied; row order is not kept.

Genes (17): SLC8A1 GRM1 RYR3 CACNA1A CACNA2D3 RYR2 ATP2B1 STIM2 PKD1L2 GRIN2B ITPR3 CHRNA3 CHRNA9 CACNA1H CACNA1C TRPV5 NMUR1
Column: 1476-4598-10-17.nxml--Gene
Caption: (Table 2), 13 potassium channel genes (Table 3) and 18 calcium channel genes (Table **4**)  Calcium channel mutationsATP2B1CACNA1ACACNA1CCACNA1HCACNA2D3CHRNA3CHRNA9GRIN2BGRM1ITPR3KIAA0703NMUR1PKD1L2RYR2RYR3SLC8A1STIM2TRPV5

Paper: PMC3050859
